Gene lists read by software from the paper's tables and supplementary files (Rummagene). Names were converted to human gene symbols, whatever the organism studied; row order is not kept.

Genes (26): CD3E, PIK3IP1, ADRM1, GZMH, CD3D, GEMIN6, TIMM13, CD69, CETN3, CSE1L, ZAP70, GNLY, NKG7, GZMK, CD8A, GZMA, PTRH2, GPT2, MPZL1, C1GALT1C1, LCK, CD3G, IL2RB, CCT6B, AHSA1, CD37
Column: 12876_2023_Article_2843.pdf-4-Activated_CD8_T_cell

Genes (25): PSAT1, RTKN2, CCL4, KIF11, EXO1, TRAT1, NUF2, DUSP2, RGS1, ESCO2, CCL5, SAMSN1, CCL20, ITK, AIM2, IARS1, BIRC3, ETS1, BRIP1, PRC1, CCNB1, SELL, CCR7, KNTC1, EXOC6
Column: 12876_2023_Article_2843.pdf-4-Activated_CD4_T_cell

Paper: PMC10337054
